Paper: PMC5988692
Gene lists read by software from the paper's tables and supplementary files (Rummagene). Names were converted to human gene symbols, whatever the organism studied; row order is not kept.

Column: 41416_2018_Article_86.nxml--Kinase
Caption: to interact with the ATP-binding site of wild type and V600E mutant BRAF (Fig. **1**)  Enzyme IC50 values of AZ304 against a panel of kinasesBRAFV600EBRAFCRAFp38CSF1RMAP3K7CSKIGF1R, EGFR, FGFR, CDK2, CDK4, JAK2, SRC
Genes (5): CSF1R MAP3K7 BRAF RAF1 CSK
